Paper: PMC12041462
Gene lists read by software from the paper's tables and supplementary files (Rummagene). Names were converted to human gene symbols, whatever the organism studied; row order is not kept.

Column: 41598_2025_96542_MOESM1_ESM.pdf-1-CDCA8
Genes (21): ARHGAP11A BUB1 BUB1B CCNB2 CDCA2 CEP55 DBF4 DLGAP5 ESPL1 HMMR KIF11 KIF18B KIF20A KIF23 KIF4A MAD2L1 MELK NCAPH NEK2 PLK1 SKA1

Column: 41598_2025_96542_MOESM1_ESM.pdf-4-GATA3
Genes (16): AHR CCR10 CCR8 CD14 CD163 CD68 CD80 CTLA4 FCGR3A FOXP3 HLA-G IRF4 MRC1 ROS1 SPI1 TGFBR2

Column: 41598_2025_96542_MOESM1_ESM.pdf-5-XCL1
Genes (5): CD1C FUT4 KIR3DL1 MPO NRP1
